Gene lists read by software from the paper's tables and supplementary files (Rummagene). Names were converted to human gene symbols, whatever the organism studied; row order is not kept.

Genes (27): CAT, CCL2, CXCL12, CXCR4, EGF, EGFR, ESR1, HMOX1, IFNG, IL1B, IL2, IL6, JUN, MAPK1, MAPK14, MAPK8, MMP1, MMP2, MMP3, MPO, NGF, NOS2, PLAU, PTGS2, TNF, TP53, VEGFA
Column: ECAM2022-4651432.nxml--Name
Caption: 27 key targets, which were ranked according to the degree value, as shown in **Table 2**  Key targetsTP53VEGFAIL6MAPK1EGFEGFRJUNMAPK8TNFESR1PTGS2IL1BMMP2MAPK14CATCCL2MMP1MMP3MPOIFNGNGFIL2CXCL12CXCR4HMOX1PLAUNOS2

Paper: PMC9017490
